Paper: PMC11745429
Gene lists read by software from the paper's tables and supplementary files (Rummagene). Names were converted to human gene symbols, whatever the organism studied; row order is not kept.

Column: ad-16-1-239.nxml-Table_1-Substrates
Genes (6): NPPB, SELPLG, CCR5, FGF23, ANGPTL3, LDLR
